Paper: PMC5479438
Gene lists read by software from the paper's tables and supplementary files (Rummagene). Names were converted to human gene symbols, whatever the organism studied; row order is not kept.

Column: supp_3.4.e161_Supplemental_Data.docx-1-Gene
Caption: Data Supplement
Genes (251): ABHD4, ACSBG2, ACY3, ADAMTS2, ADCYAP1R1, AEBP1, AGAP1, ALDH1A3, ALDH8A1, ALOX12B, ALPK2, ANGPT1, ANKRD1, ANKRD6, AQP10, ARHGDIG, ARMC3, ASH2L, AVP, BAG3, BCL6, BMP3, C4A, CCDC81, CD163L1, CD24, CDCA3, CDKN1A, CHTF18, CIRBP, CLDN9, CLEC1A, CLEC9A, CMC1, COX8C, CPLX2, CPNE4, CRYBA1, CX3CR1, CXCL1, DCST1, DDN, DHRS11, DHX58, DIDO1, DMKN, DMRT3, DNAH1, DNAJB1, DNAJC5G, DPP4, DRD4, DTNA, DYRK3, ECE2, EGF, EGR1, EGR4, EMC9, EMP1, EMP3, ENPP6, FADS1, FASTK, FGF3, FIS1, FITM1, FOSL1, FOXG1, FXYD7, GABRR2, GAGE12B, GAGE12C, GAGE12E, GAGE2B, GEM, GJA4, GLIS3, GPATCH2, GPC3, GPR35, GPRC5A, H1-1, H2AC11, H2AC13, H2AC15, H2BC5, H3C8, HACL1, HAND1, HBZ, HCRT, HGF, HOXA11, HOXA13, HOXA2, HOXA4, HOXA5, HOXA7, HOXC13, HOXC8, HOXC9, HOXD8, HSPA1B, HSPA1L, HSPB1, HSPH1, HUS1, IL17RB, INSM2, INVS, IQUB, ISL1, ITPRIP, JSRP1, KCNB2, KCNE4, KCNE5, KCNH4, KCNMB1, KCNS2, KLF6, KLHL14, KRT1, KRT86, LAMP3, LHX4, LRRIQ1, LVRN, LY6D, LYG2, LYRM2, MAFF, MAML1, MAPKAPK2, MAS1, MATK, MBTPS2, MCAM, MEP1B, MMP16, MORN1, MSH4, MSLN, MSX1, MT1G, MT1M, MT2A, NDUFA7, NECAB3, NECTIN2, NFKB2, NKAPL, NKX6-1, NOL6, NOXO1, NPBWR2, NPC1L1, NRGN, NRP2, NRSN1, NUP210L, NUP37, OTP, OXCT2, PALLD, PALM2AKAP2, PCDHAC1, PCDHGA1, PCDHGA12, PCDHGA8, PCDHGB3, PCDHGB4, PCDHGB5, PCDHGC4, PDX1, PHF21B, PHYH, PI16, PIGZ, PIM1, PIRT, PITX1, PITX2, PKLR, PLA2G3, PLXNA3, POP4, POU4F1, POU4F2, PPP2R1B, PRDM13, PRELP, PRKAG1, RAB37, RBM3, RCOR2, REM2, RHBDL3, RSPH10B2, S1PR3, SAXO2, SERPINH1, SERTAD1, SHD, SHISA2, SHOX2, SIX6, SKIC8, SLC13A5, SLC22A10, SLC22A13, SLC22A9, SLC25A40, SLC25A45, SLC25A52, SLC2A4RG, SLC35G5, SLC5A3, SLC7A2, SLFN5, SNAPC4, SOX12, SPR, SSBP4, STARD5, SULT1A1, TDRD12, TFAP2D, TGIF1, TMEM154, TMEM91, TMTC1, TNFRSF10D, TNFRSF12A, TNFRSF4, TNIP2, TOX, TPST2, TSSK4, TTN, TTR, TUBGCP5, UGGT2, UPK2, VHLL, WDFY3, ZDHHC1, ZFR2, ZNF512B, ZNRD2
